Source: Rummagene, which extracts columns of genes from supplementary tables. Genes are given as human symbols even where the study used another organism, and not in the table's order.

Genes (11): CCR3 CCR8 CXCR4 CCR5 CCR1 CXCR3 CXCR2 CCR4 CCR10 CXCR1 CCR6
Column: 40001_2017_Article_299.nxml--Unnamed_0
Caption: we studied the kinetics of human secondary wound healing in vivo (Fig. 5; Table **3**)  Immunohistochemical analysis of chemokine expression in healthy skin compared with injured human skinCCL1I-309CCL4MIP-1βCCL11eotaxinCCL17TARCCCL18DC-CK1CCL20MIP-3αCCL24eotaxin-2CCL27CTACKCXCL8IL-8CXCL9MigCXCL10IP-10CXCL12SDF-1α

Genes (12): CCL17 CXCL12 CXCL9 CCL1 CCL18 CCL4 CCL11 CCL24 CXCL8 CCL20 CCL27 CXCL10
Column: 40001_2017_Article_299.nxml--Unnamed_7

Paper: PMC5771017
